Paper: PMC9366847
Source: Rummagene, which extracts columns of genes from supplementary tables. Genes are given as human symbols even where the study used another organism, and not in the table's order.

Column: Table_1.DOCX-0-Genes
Caption: were synthesized by Sangon Bioengineering Co. (Shanghai, China), and the sequences are shown in **Supplementary Table 1**  Click here for additional data file
Genes (6): SRA1, SCARB1, ABCG1, CD36, GAPDH, IL6
